Paper: PMC8870427
Gene lists read by software from the paper's tables and supplementary files (Rummagene). Names were converted to human gene symbols, whatever the organism studied; row order is not kept.

Column: cancers-14-00972.nxml--JAK2_Downstream_Targets
Caption: death [71]. The main JAK2 downstream targets involved in disease persistence are listed in **Table 3**  Direct and indirect JAK2 downstream targets involved in JAK2 inhibitor resistance and disease persistenceSTATsPI3K/AKT/mTORERK1/2Histone H3KDM3APRMT5YBX1PIMMDM2CDK6BTKNLRP3 inflammasome
Genes (7): BTK, CDK6, KDM3A, MDM2, PIM1, PRMT5, YBX1
